Paper: PMC10944207
Source: Rummagene, which extracts columns of genes from supplementary tables. Genes are given as human symbols even where the study used another organism, and not in the table's order.

Column: mmc2.xlsx-3m-3m; mmc2.xlsx-Sheet1-3m; mmc3.xlsx-primer_used_in_this_study-Gene
Genes (10): ALKBH5 FTO GAPDH METTL14 METTL3 WTAP YTHDC1 YTHDF1 YTHDF2 YTHDF3
